Paper: PMC9124307
Gene lists read by software from the paper's tables and supplementary files (Rummagene). Names were converted to human gene symbols, whatever the organism studied; row order is not kept.

Column: ACEL-21-e13606-s002.xlsx-Table_S3-Unnamed_2
Caption: our bulk microglia and a q‐value threshold of 0.05, we identified 1971 genes (Table **S1–S6**)  Table S1‐S20  Click here for additional data file
Genes (346): LPAR6 RPS6KA1 RNASET2 CPED1 AOAH ADAP2 TNFRSF10B CD58 ABCC4 TREM2 NCF4 NABP1 VAV1 FERMT3 TASL OAS1 SYT6 ATP8B4 MYC CARD9 FPR1 INPP5D IRF5 MKNK1 MSR1 UBA7 SIRPB2 SCIMP BLNK SPNS3 LILRA2 A2M BTK CSF1R MS4A6A VSIG4 PLEK SCIN BIN2 RHBDF2 FGD3 SPATA13 GPR183 PALD1 OLR1 CD300LF SP140L HSPA1B CCRL2 ADPGK SIGLEC8 ABHD15 CD4 APOBEC3C ALOX5AP CASS4 HLA-DQA1 APBB1IP PLK3 CTSC TNFRSF10C STAT5A IL10RA CMKLR1 CYFIP1 CYTIP PTPRC SLC37A2 SELL ADA2 PLD4 LY96 P2RY12 TRIM22 CX3CR1 SH3TC1 NCF1 FYB1 PCED1B IL13RA1 CD86 DHRS9 CYBB STAB1 CCL3L3 PLA2G4A TNFRSF1B FCGR3B HPSE CLEC7A TNFRSF12A CARD11 IER3 PLVAP TCIRG1 TMEM106A HMOX1 CCL3 ARHGAP4 CCL4 LAPTM5 FCGR2A SYK ACSM5 C3 IL1B LPCAT2 ZC3H12A LCP2 PYGL DOK3 RGS18 TNFAIP3 HLA-DMB TRIM38 PLAUR TNFSF8 KLHL6 C1QA EVI2B PRAM1 OLFML3 LYZ MS4A7 SP110 CIITA C5AR1 NCKAP1L FGD2 IFNGR1 SLC2A5 APOBEC3G RNASE3 SLA NFKBID FBP1 GPR84 CASP1 CYSLTR1 MS4A4A CYTL1 IRF8 PTGS1 DOCK2 HCK CD53 FCAR ABI3 GNGT2 ITGB2 SOCS6 DAPP1 MS4A14 BCL2A1 HLX RBM47 SERPINA1 OLFML2B ADPRH CSF3R CCR1 SERPINB9 TRIM34 C1QB ST8SIA4 TLR3 SASH3 HAVCR2 PARVG SLC1A5 LPAR5 RGS1 HHEX NPL ARHGAP27 HLA-DMA GHRL LILRA6 CD33 RNASE2 HK2 CMTM7 TLR10 TYMP PIK3R5 SLCO2B1 PIK3R6 MPEG1 LY75 GPR65 HLA-DPA1 STING1 HLA-DRB1 GPR132 TMEM86A GPR34 PLAU IGSF6 SIGLEC10 LILRA1 TMEM119 LILRB1 HLA-DOA CD37 RHOH SAMSN1 OSM HSPA6 FCGR1A ARHGAP30 CPVL SUSD3 H2AC7 FGL2 NCF2 DPEP2 CSF2RB SLC7A7 SIGLEC11 SPTLC3 CD84 CXCL16 LILRB4 P2RY6 MLKL STXBP2 LILRA4 NAGA CYTH4 HCLS1 SIGLEC9 REEP4 IKBKE SINHCAF B3GNT5 HLA-DRA LYVE1 ARHGAP9 IRAG2 MAP4K1 CD300A SYTL3 NFAM1 IL2RG LY86 DEF6 LAIR1 SPN C3AR1 NLRP3 DAB2 ARHGAP15 SIGLEC7 IL4I1 ADAM28 CYP2S1 TRAF3IP3 TMEM156 HLA-DRB5 PTAFR C19orf38 C1orf162 HPGDS EPSTI1 TLR2 DENND1C TMEM273 PIK3AP1 ADCY7 PRDM1 OTULINL TLR5 SP100 PLCG2 ALOX5 ST6GAL1 CLEC5A ITGAM PLBD1 TMIGD2 SLC11A1 TMEM52B LCP1 P2RY13 VNN2 CD69 INKA1 MIS18BP1 IL18 CD14 THEMIS2 SIGLEC14 C2 CD68 ADRB2 FCGR3A NAIP FOLR2 SPP1 PIK3CG CH25H TNF IL10 TAL1 MSLN IFI16 ITGAL CTSS RIPK3 GIMAP2 MRC1 GAB3 LILRB2 IFI30 LRRC25 GAPT ANKRD22 RNASE6 CD180 GAL3ST4 TLR7 LAT2 CEACAM21 MNDA ITGAX EBI3 PTPN6 IKZF1 SELPLG SP140 ARHGAP25 MAP3K8 TAGAP TMC8 TBXAS1 C1QC TLR1 HLA-DQB1 TREML1 MYO1F LHFPL2 GIMAP8 GMIP DOCK8 CASP10 CD300C

Column: ACEL-21-e13606-s002.xlsx-Table_S3-Unnamed_3
Caption: our bulk microglia and a q‐value threshold of 0.05, we identified 1971 genes (Table **S1–S6**)  Table S1‐S20  Click here for additional data file
Genes (348): SP140 GHRL STAT5A RHOH VAV1 CCRL2 DOCK8 CTSC IGSF6 HLA-DQA1 INPP5D PIK3R5 GPR132 SPN GAB3 LILRA1 TNFRSF12A LCP2 CTSS CEACAM21 LILRA6 FERMT3 REEP4 PLD4 RPS6KA1 MIS18BP1 LHFPL2 HLA-DPA1 ABHD15 TMEM106A SYT6 MLKL CH25H SIGLEC14 INKA1 IL1B SERPINB9 TASL MNDA TAL1 TMEM86A STXBP2 TMEM156 APOBEC3C GPR183 SLA VNN2 MSLN DAB2 CMKLR1 SYK LAIR1 HLA-DMA PRAM1 CD300LF CD300A TNFRSF1B PIK3AP1 CMTM7 PLBD1 LCP1 DEF6 CPED1 SUSD3 IL2RG ARHGAP30 ANKRD22 STING1 TLR5 PIK3R6 LPCAT2 GIMAP8 TNF TNFSF8 TMEM52B HLA-DRB5 C1QC DENND1C LILRA2 RBM47 FPR1 SPP1 RGS1 PYGL NAIP PRDM1 C3 SELL PTPN6 NFAM1 OSM GPR65 MS4A6A SIGLEC5 RNASET2 MPEG1 TMC8 FGD2 GAL3ST4 SCIN CYFIP1 SLC1A5 CD300C CCL3L3 HPSE BTK OLFML3 C1QB CD14 HLA-DMB LILRB4 C19orf38 PTAFR CARD9 FYB1 SERPINA1 PLAU VSIG4 RNASE6 ATP8B4 C1orf162 TRIM34 KLHL6 HLA-DQB1 NCKAP1L NCF4 LILRB2 SLC11A1 MS4A14 NAGA LAT2 PLEK RNASE2 CARD11 SLC2A5 ADAP2 ST6GAL1 ITGAL IL4I1 CYBB CXCL16 ITGAM LAPTM5 CCL3 IFI30 TNFRSF10B ABCC4 IL10RA DAPP1 SIGLEC7 MS4A7 C2 EVI2B PCED1B IRF8 SAMSN1 TLR10 RIPK3 TNFRSF10C CSF1R CD4 FBP1 CYTH4 SYTL3 ITGB2 FGD3 IRAG2 CD180 CD37 ADRB2 CCL4 TRIM22 OLFML2B HPGDS ACSM5 DPEP2 SP100 IL13RA1 TAGAP CCR1 HCK PALD1 SP140L H2AC7 GPR34 ABI3 TYMP NCF1 SIRPB2 LRRC25 TCIRG1 TBXAS1 UBA7 SIGLEC11 CYTL1 ADPRH PLCG2 LY86 TLR3 IFNGR1 C5AR1 C3AR1 TREM2 CIITA FCGR3A ADA2 CD53 HSPA1B SP110 SIGLEC9 ITGAX CASP1 TLR7 ARHGAP15 GNGT2 ADCY7 FCGR2A CD86 SIGLEC8 P2RY13 P2RY6 ADPGK PLK3 HLA-DRB1 PLA2G4A CX3CR1 AOAH IL18 TLR2 CYTIP MS4A4A HK2 A2M CD33 CD58 TREML1 SCIMP ARHGAP4 RNASE3 DHRS9 HLA-DRA CLEC2D GAPT BIN2 MYO1F MAP3K8 HMOX1 BLNK LPAR6 HHEX FCAR B3GNT5 CPVL FOLR2 HSPA6 TRAF3IP3 OLR1 EPSTI1 MRC1 MKNK1 LILRA4 LYZ GMIP IFI16 CASS4 NCF2 SASH3 SINHCAF APBB1IP ARHGAP25 PLAUR LY75 ALOX5 TNFAIP3 CD69 BCL2A1 IER3 SOCS6 TMEM273 C1QA LYVE1 NABP1 ALOX5AP SLC7A7 APOBEC3G HCLS1 RHBDF2 RGS18 CD84 SPTLC3 ADAM28 MSR1 MAP4K1 DOCK2 ST8SIA4 CLEC5A P2RY12 SLC37A2 PTPRC FGL2 TMIGD2 LILRB1 LPAR5 CYP2S1 CLEC7A NFKBID HAVCR2 SIGLEC10 CSF2RB TRIM38 PARVG ARHGAP9 PTGS1 GIMAP2 IKZF1 SPATA13 OTULINL IL10 STAB1 SPNS3 FCGR3B ARHGAP27 SH3TC1 HLA-DOA IRF5 TMEM119 PIK3CG LY96 ZC3H12A NPL MYC FCGR1A IKBKE OAS1 DOK3 TLR1 CD68 GPR84 CSF3R HLX NLRP3 PLVAP CYSLTR1 EBI3 CASP10 THEMIS2 SLCO2B1 SELPLG

Column: ACEL-21-e13606-s002.xlsx-Table_S5-Table_S5_Normalized_expression_values_CQN_of_signature_genes_in_bulk_surgical_tissue_and_bulk_microglia_with_their_concordant_or_discordant_classification
Caption: our bulk microglia and a q‐value threshold of 0.05, we identified 1971 genes (Table **S1–S6**)  Table S1‐S20  Click here for additional data file
Genes (711): LY96 TOP3B COX20 CNPY3 FGL2 ADAP2 RBM34 LYZ ANKHD1-EIF4EBP3 RCBTB2 CTTNBP2NL SLC39A1 SLC29A3 TNFRSF1B ABCC4 ABHD11 FCGR2A EEF2KMT RNASE6 SLC29A1 RILPL2 THOC6 MAPKAPK3 SIGLEC8 PLEKHO2 AIF1 TMIGD3 MYO1F MIS18BP1 SLA THEMIS2 FAM209A ZFP36 ACSM5 GYPC EMG1 SCPEP1 PPIB SMAP2 CLEC4A GNLY PLA2G7 PYURF NDST2 ZBTB9 ARHGAP45 GNG10 HEXB CDK3 PALD1 PMF1-BGLAP CYTH4 HLA-B NDUFV2 CH25H COMMD3-BMI1 NFKBIA PYGL RBM4 NME1-NME2 IRF9 RAB32 DUSP6 DDX5 TRIM39-RPP21 EEF1G IFNAR2-IL10RB DHRSX IFI44 ACY1 TMBIM4 TVP23C-CDRT4 ARL2BP TMEM179B MPEG1 IFITM2 TGIF2-RAB5IF UPK3BL1 IER2 MAN2B1 PSMA1 ZNF593 CXCL16 HBEGF ST20-MTHFS SGK1 NMI RPS6KA1 JUNB SYNGR2 SNX2 EIF4A1 CORO7 PSMA2 PTGES3L-AARSD1 NUBP1 PIGY RHOG ACTB RPS10 BCKDHA GLA CDKN1A LAPTM5 DEGS1 HLA-E NCSTN SERTAD1 FERMT3 BCL2L2-PABPN1 SLC8B1 CSRNP1 MERTK LCP1 CKS2 EGR1 PFN1 ABHD15 CD53 BTK MTHFS ADA2 SLCO2B1 GLIPR1 ATRIP CD37 TSC22D3 INPP5D ITGB2 CFAP298-TCP10L C1orf54 HLA-DRA SLC2A5 C1QC TAL1 NDUFB8 PTPRC ARL6IP4 OAS1 FCGR1A EBI3 HLA-DRB1 LY86 ADAM28 SASH3 MOB1A HSPA5 FPR1 TAPBPL UBC LAT2 F11R PDIA6 PLIN3 TRIB1 FBP1 FKBP5 HCLS1 MNDA SCAMP2 ARPC3 AKAP17A C12orf75 FTL ARPC4-TTLL3 BLNK RASSF5 SOCS6 VAV1 POLD4 RPL17 CIAO2A CORO7-PAM16 CTSS EVI2B INKA1 CHKB SELL HCK TNFSF10 TNFAIP3 ARHGAP4 SLC43A3 OVCA2 HCST SPNS1 LRRD1 BSCL2 CD302 ITPRIP LOXL3 HAVCR2 TRIM34 HLA-DPA1 NME2 ZHX1-C8orf76 CTSC EIF4EBP1 NEDD9 GPR34 B3GNT5 TMEM86A TNFSF12-TNFSF13 NINJ1 PLSCR1 KLF10 SAT1 TMED1 CHURC1-FNTB APOBEC3C CORO1A LILRA4 SLC7A7 DAZAP2 CAPG GNG5 DNASE2 RAB4B DNAJC25-GNG10 C5AR1 RGS2 SUSD3 GALNT4 ADCY7 DHRS9 OGFOD2 CYB561D2 SLC40A1 EGR2 PSMA6 RAB20 SPSB3 TEN1 PTAFR ABHD14A-ACY1 HLA-DMB CCL2 SQOR FCGRT A2M GUSB PPAN-P2RY11 EIF4EBP3 LST1 EMC6 SOAT1 ARPC5 CASP1 CD40 FUOM MFNG FES ABI3 DOCK2 ARHGDIB HLA-C CTSH RGS16 NDUFC2-KCTD14 UNC93B1 ORAI3 SPATA13 HSPA1B GPR183 PPP1CA MKNK1 KRTCAP2 FXYD5 PPT1 HTD2 SLC25A19 SCIN C1QA MIF CSNK2B ADPGK NLRP3 RPN2 RIPK2 ATF3 THTPA C3 MATR3 TBXAS1 DNAJB1 STAB1 TMEM119 SNAP23 GABARAP NAGA S100A8 ERMAP ATP6V0C IL13RA1 SLC66A3 ARPIN-AP3S2 CCL3 GAB3 LIPA UBE2F TTC4 APBB1IP EGR3 COMMD3 NCF4 PLD4 PRR13 NR4A1 ASAH1 SERPINB1 SHKBP1 NAA20 TMEM35B GPS2 SDR39U1 ARID5A GMFG RGS19 GPX1 DOK1 CYTL1 RBAK-RBAKDN PILRA MGAT2 PARP4 TRIM21 PILRB TLN1 KCTD14 ENG CCDC152 PMAIP1 CRYBB1 RB1 ANG C3AR1 DDT SERPINA1 ILK IGFLR1 HSPA1A DEF6 ABHD16A WDR77 HPGDS ACAD11 RNASET2 OAS2 HVCN1 FOS SERPINB8 SAMSN1 MCL1 RPL36A-HNRNPH2 ZNF410 PSAP MILR1 GIMAP7 BIVM-ERCC5 MYD88 PTCD1 ST6GAL1 TRIM38 DAGLB TNF ATP6V0E1 LGALS9 DUSP1 IRAK2 HAUS4 FOSB UCP2 RNASEK IRAG2 TREM2 FCER1G PROCR GAA BTG2 PCK2 C19orf38 MRPS24 ARHGAP9 LPAR5 HHEX ZNF564 PLVAP ATRAID ALOX5AP CCR1 U2AF1L4 GLB1 RAB8A GIMAP5 LILRB4 PSMB10 MSN TRIM22 TNFSF13 VAMP8 LCP2 CCL4 CYB561A3 ITGAX PRKAB1 HLA-DMA DDIT4 MIF4GD FMC1-LUC7L2 LPCAT2 MGST2 TMX1 RANGRF CTSA NPL DDIT3 LAPTM4A RABGEF1 PLIN2 CX3CR1 HLA-F SP100 CD4 GPN3 SERPINB9 VAMP7 PLA2G4A PRKCH RPL17-C18orf32 CSF2RA GIMAP1 S100A11 MFSD1 HLA-DRB5 IGSF6 TLR2 TMIGD2 TREX1 PGM2 NXT1 HSPE1 C2 RAB5IF CD84 P2RY12 HSPE1-MOB4 SDCBP VKORC1 TM6SF1 APEX2 PLK3 CKLF-CMTM1 IFNGR1 SYNJ2BP-COX16 ARHGAP27 TNFRSF10B CKLF SLC9A9 TMED7-TICAM2 LBHD1 OLFML3 ATP5MF-PTCD1 TGIF2 IRF8 IL1B ASMTL ARHGAP24 RGS1 STING1 ACY3 FTH1 RPS10-NUDT3 PSMB9 HLA-DOA SYK PDK4 MED11 LGMN LPXN MS4A4A CTSD SMCO4 NPC2 CD14 FLI1 AKR1A1 PLA2G15 SLC7A6OS IFI35 MLX ARAP1 CSF3R TSPO TRPV2 MDP1 TUT7 ANKHD1 PSENEN HMOX1 LPAR6 TMEM273 CARD16 IL18 CD276 REEP4 XAF1 M6PR RNFT1 FDX2 IFI30 CLEC9A LITAF C1QB LOC127814297 DDOST IFI16 CD83 TM9SF1 ORMDL2 DDX47 FUCA2 ITGAM VMA12 GRN SIGLEC10 APOC2 PARVG CMTM6 LILRB1 PIK3AP1 TCIRG1 IL10RA MRPS28 GGTA1 RCSD1 ELF1 AOAH SH3BGRL3 UBA7 SELENOP LAIR1 IER3 CHMP4A TAX1BP3 PSME1 MX1 DOCK8 SH3TC1 C1orf162 ALOX5 ZBED1 GADD45B DPAGT1 SPP1 LILRA2 PLEK P2RY13 TYROBP ENTPD1 UCHL3 DAB2 MSR1 NCF2 HLA-DQA1 TIPE2 CD99 IRF5 CXCL8 BEST1 RUBCNL MMP2 METTL23 OTULINL MS4A6A PIK3CD HLA-A CYBB SLFN11 CD68 RBM14-RBM4 SERPINE1 URGCP-MRPS24 NDUFA13 HK2 C11orf98 SLC11A1 H3-5 MYL12A GIMAP2 VSIG4 OLR1 SPRY1 SRGN NEDD8-MDP1 HERPUD1 ARHGAP30 FCGR3B CXCR4 CCL4L2 CYFIP1 TOMM6 BST2 SNX22 COX16 CD74 POC1B-GALNT4 CD164 HLA-DQA2 GAL3ST4 AKR1B1 CSF1R BACC1 CTSL MCM5 TLR7 NCKAP1L LHFPL2 GIMAP4 CLIC1 PEDS1-UBE2V1 VSIR ARHGAP22 MAP3K8 HLA-DQB1 TMEM109 IDH1 IL6R PPAN PDPN CD86 MS4A7 H3-7 TLCD4-RWDD3 HPS3 RHBDF2 MIA2 FUCA1 ARPC2 SLC31A2 PYCARD SLC25A6 GMIP RPL36A GIMAP8 ARPC1B MPPE1 IL3RA STAT5A TMSB4X CTSB SERTAD3 SYNDIG1 TMEM176B UBE2V1 RNF103-CHMP3 CPM FCGR3A ISY1-RAB43 SLC1A5 KLF6 CPVL CYP51A1 RNASE4 S100A9 CLN3 TPP1 HEXA MAT2A CAP1 PTPN6 TREX2 FOLR2 CMKLR1 PPP1R15A IL10RB XBP1 SELPLG CYBA PTPMT1 SKAP2 RP2 CD300A IVNS1ABP PELI1 ANXA5 LIMS1 B2M DHRS7 LBR BIN2 HLA-DPB1 FYB1 TMBIM6 LTC4S LYVE1 PTGS1 LRCH4 SARNP RGS10 SAMHD1 ID2 GNA15 SP110 CD58 CLEC7A PSMB8 TAF10 APOC1 TUBA1B ARHGAP25 TYMP

Column: ACEL-21-e13606-s002.xlsx-Table_S5-Unnamed_1
Caption: our bulk microglia and a q‐value threshold of 0.05, we identified 1971 genes (Table **S1–S6**)  Table S1‐S20  Click here for additional data file
Genes (738): ST6GAL1 METTL23 PLA2G7 AKR1A1 ARHGAP22 CD58 COMMD3-BMI1 ZNF564 CD83 PSME1 PELI1 CLEC4A PYURF U2AF1L4 CCL2 ARHGAP27 UBA7 PSMB8 MIA2 TRPV2 CDKN1A COMMD3 MCL1 POLD4 MFSD1 HLA-A PTCD1 C5AR1 IFI35 MIS18BP1 NDUFB8 IFI30 C8orf44-SGK3 TSPAN7 MS4A6A NUBP1 SDR39U1 CD37 RAB5IF ALOX5 RCBTB2 RILPL2 C3 EEF1G AKR1B1 SYNGR2 PPT1 RGS16 RAB32 LOXL3 MFNG PTPRC ALG9 RNFT1 IL10RB CLEC9A CD99 SLCO2B1 CCL3 ATRIP NAGA PPIB HAVCR2 AKAP17A S100A9 ANKHD1 DOCK8 MNDA CD74 APOC2 UBE2V1 RGS10 ITGB2 GPR34 MGST2 MSN PARVG TLCD4-RWDD3 RIPK2 EMC6 TNFSF12-TNFSF13 NDUFA7 PALD1 DNAJB1 RNASET2 SLC25A6 ATRAID ATP5MF-PTCD1 MYL12A CLEC7A CCL4 LCP1 DOCK2 CORO7-PAM16 TUT7 FGL2 HFE BSCL2 RBM14-RBM4 ARPIN-AP3S2 CLEC2D ATF3 STAT5A EIF4A1 LYZ FCGR3A TREX2 GALT HLA-F HVCN1 ELF1 TMEM35B TPP1 DNAJC25-GNG10 SLC9A9 ISY1-RAB43 DUSP1 ERMAP SERPINE1 RPL17 XAF1 SERPINB1 SMCO4 TM6SF1 TMEM86A GNG5 UBE2F LTC4S SYNDIG1 HSPE1 CRYBB1 RUBCNL LAPTM4A CD4 MPPE1 EMG1 IER3IP1 C12orf75 LGALS9 CAP1 PTAFR FCGR3B TAX1BP3 GIMAP7 IFI16 RPS10 PSENEN FCGR1A CKS2 HLA-DPB1 HCST TNFRSF1B RANGRF TM9SF1 CLIC1 CHMP4A DAGLB RBAK-RBAKDN FLI1 CD164 LITAF VSIR SKAP2 PSMA2 NR4A1 GLB1 CDK3 ARL6IP4 THEMIS2 SLC29A1 CTSD TNFSF13 GYPC SH3BGRL3 PARP4 UPK3BL1 LAT2 MX1 ITGAX PPAN TMIGD2 SCPEP1 RPN2 HAUS4 TCIRG1 LUC7L2 FTH1 IL6R SPATA13 HERPUD1 SPP1 RBM8A CHURC1-FNTB CHKB HSPA5 LIMS1 TRIB1 TGIF2 IGSF6 EGR2 MYD88 EIF4EBP1 ORAI3 LST1 NCF2 LRRD1 GRN TBXAS1 ST20-MTHFS SPSB3 CD84 GIMAP5 TRIM22 RNF103-CHMP3 MRPS24 SERPINB8 IL13RA1 SLC39A1 DDIT4 BIVM-ERCC5 CYBA TUBA1B RNASE4 ASMTL EGR3 DDT PYGL TNF GPX1 CORO1A CCR1 SAMHD1 SLC29A3 CXCR4 SPRY1 CARD16 SERTAD1 CSNK2B TIMM10B HLA-B PTPN6 CIAO2A CTSH FAM209A FXYD5 TNFAIP3 GPR75-ASB3 CKLF RPP14 RAB4B UQCR11 SPNS1 FOS CD302 CYTL1 ADPGK IRF9 CSF2RA GIMAP1 IL10RA SOCS6 IFITM2 CYFIP1 URGCP-MRPS24 OLR1 F11R ABI3 ADAM28 OGFOD2 VAMP8 RP2 CH25H DUSP6 CXCL16 EBI3 RASSF5 ZFP36 CD68 IER3 A2M TMSB4X DOK1 DAZAP2 OAS1 TMED7-TICAM2 PLEK PTPMT1 SRGN LBHD1 SP110 GLIPR1 ADA2 CTSL SNX2 FTL PIK3CD TRIM38 FES ORMDL2 C1QB DDX5 DEF6 POLR2J2 PSAP CMKLR1 PLSCR1 C2 IGFLR1 B3GNT5 PRICKLE4 ZNF23 C1QA CTTNBP2NL TMEM119 HSPE1-MOB4 SERPINB9 ZBED1 HSPA1B THTPA SAMSN1 BTG2 FERMT3 ITPRIP GNLY ZNF626 COX20 CTSC EGR1 TLR7 CNPY3 NCSTN PLA2G15 SLA RGS2 KLF10 PLIN3 CYTH4 SELPLG MAP3K8 ENG NDUFV2 RPL17-C18orf32 CTSS KRTCAP2 ARHGAP45 HPGDS APOBEC3C PSMB10 GNA15 ARHGAP25 TMBIM6 NDUFC2-KCTD14 MOB1A IDH1 SERTAD3 TAL1 TYROBP MS4A7 NCKAP1L FBP1 TARDBP HEXA APEX2 UBC P2RY12 ZNF593 GADD45B RBM34 GGTA1 PLEKHO2 ARPC1B ACSM5 FDX2 FUCA1 ACTB DHRS9 KLF6 ANXA5 SLC25A10 HLA-DMB MTHFS LCP2 GABARAP VSIG4 SYNJ2BP-COX16 NDUFA13 FOLR2 ARHGAP30 LPAR5 REEP4 RGS1 NPC2 LILRB1 AOAH CD53 GIMAP8 PIK3AP1 ARHGAP24 FPR1 ACY1 PDK4 C1orf162 RPS6KA1 BCL2L2-PABPN1 FCER1G TMEM109 CSF1R IVNS1ABP CPM NCF4 HLA-DQA1 SLC2A5 ABCC4 PCK2 MICOS10-NBL1 CCL4L1 PFN1 SMAP2 HPS3 ARAP1 PILRA IDS TSC22D3 LAIR1 HMOX1 DDIT3 TEN1 CXCL8 SLC40A1 TLN1 OTULINL MMP2 FYB1 HK2 LILRA2 ANKHD1-EIF4EBP3 UCP2 RABGEF1 CLN3 CYBB NINJ1 VAV1 HLA-DQA2 TLR2 SNURF SNAP23 CASP1 TREX1 GPN3 SNX22 ATP6V0C TNFRSF10B SERPINA1 ABHD11 PLIN2 LY96 OAS2 IL3RA ARID5A S100A11 SH3TC1 MPEG1 RAB8A CFAP206 PLVAP HHEX PDIA6 PPP1R15A RBM4 CYB561A3 CD276 TLR9 ARHGAP4 PPP1CA ZHX1-C8orf76 PRKCH SUSD3 LBR LPXN GMIP DHRS7 PDPN SLC1A5 IRF8 FCGR2A LPCAT2 GIMAP2 MIF4GD UCHL3 SASH3 C11orf98 MAT2A TOMM6 SLC8B1 BEST1 RNASEK TIPE2 CORO7 BTK IFI44 PMAIP1 TGIF2-RAB5IF JUNB LHFPL2 TYMP HLA-DOA HBEGF CCDC152 SDHD APBB1IP HLA-DRB1 ABHD14A-ACY1 SIGLEC8 XBP1 ATP6V0E1 MIF NEDD8-MDP1 RPL36A-HNRNPH2 CYB561D2 SLC25A19 GLA BST2 TREM2 TMX1 ENTPD1 RAB20 ABHD15 CYP51A1 KRT222 GAL3ST4 PEDS1-UBE2V1 CX3CR1 ARHGAP9 COX16 PTGS1 RNASE6 ABHD16A TRIM21 TSPO IL18 FKBP5 DAB2 DDX47 IER2 KRABD2 CTSA SQOR GNG10 DNASE2 PLA2G4A LILRA4 NME2 WDR77 ARPC5 PGM2 HEXB ADCY7 HCLS1 CMTM6 MKNK1 SYK RB1 SLC66A3 INPP5D CTSB CHD2 GALNT4 C19orf38 SELENOP SLC31A2 NPL C1orf54 RPL36A NDST2 C3AR1 MERTK NFKBIA NEDD9 TOP3B PRORP PMF1-BGLAP PRR13 TAPBPL CD40 NXT1 CKLF-CMTM1 ARPC3 BIN2 DHRSX SLC43A3 EEF2KMT ZBTB9 MS4A4A TVP23C-CDRT4 ARPC2 TMEM176B TMEM179B B2M IFNGR1 SAT1 CD300A FUCA2 PSMA6 S100A8 ACAD11 HCK STAB1 SCIN DEGS1 IRF5 LRCH4 NME1-NME2 ADORA3 VAMP7 BCKDHA AIF1 GIMAP4 BACC1 GAA GMFG MED11 OVCA2 FOSB VMA12 PTGES3L-AARSD1 SLFN11 GPR183 NLRP3 ARPC4-TTLL3 MYO1F SGK1 PROCR PPAN-P2RY11 PYCARD SHKBP1 HLA-DMA FCGRT ILK NMI EVI2B GAB3 CPVL TNFSF10 RHBDF2 LGMN MDP1 HLA-C ARL2BP SLC11A1 DCAF8 PSMA1 OLFML3 LILRB4 C1QC ALOX5AP MED6 SARNP RCSD1 UNC93B1 ARHGDIB SCAMP2 TMBIM4 DDOST SLC7A7 IL1B CD14 LIPA CD86 ITGAM MATR3 CSF3R ANG EIF4EBP3 ADAP2 CSRNP1 DPAGT1 FUOM LPAR6 SDCBP CAPG ACY3 SIGLEC10 SP100 HLA-DRA ASAH1 MGAT2 IRAG2 APOC1 LYVE1 HSPA1A TRIM34 GUSB NAA20 MLX SLC7A6OS PRKAB1 TRIM39-RPP21 LY86 PLK3 MILR1 PIK3R2 MAN2B1 HLA-DRB5 KCTD14 POC1B-GALNT4 PLD4 INKA1 SOAT1 HLA-DQB1 RPS10-NUDT3 TMEM273 STING1 ZNF410 THOC6 HLA-E MSR1 MRPS28 PIGY MAPKAPK3 VKORC1 BLNK PILRB TMED1 PSMB9 HLA-DPA1 TAF10 RGS19 IRAK2 M6PR H3-5 SELL GPS2 MCM5 LAPTM5 P2RY13 TTC4 ID2 RHOG

Column: ACEL-21-e13606-s002.xlsx-Table_S9-Unnamed_1
Caption: our bulk microglia and a q‐value threshold of 0.05, we identified 1971 genes (Table **S1–S6**)  Table S1‐S20  Click here for additional data file
Genes (1242): ZNF546 CDKN1A DOK2 CEBPE RBMX2 PAG1 CYB5R5 MCTS1 MLF1 KDM5A LXN RMI1 POLR3D VAMP4 MYH9 ARHGAP25 PABIR1 GMPR2 MRPS26 ZNF446 JUN IDH3B IER5L ANKH ZNF490 MBNL3 CWF19L1 RASGRP3 TLR4 SCPEP1 FAM20C MIA2 TTC9C NIT2 SMAGP PTTG1 PTPN2 FAM53B PLEKHG5 YWHAZ LBR GPATCH1 ZNF700 ZNF689 ZNF212 UNC13D USP37 VPS26B MS4A4E TMEM179B OGFOD2 CATSPERH SMAD3 CSK ZFPL1 DYNC2LI1 MIB1 SLC5A3 CBLL1 P2RY14 LAIR2 GLG1 C6orf89 PAXIP1 ILDR1 MMGT1 ARRDC1 TBC1D16 ALCAM SLC6A16 ZNF583 ZNF619 GRAMD4 SLC24A4 GPAT4 ACER3 CAB39L ABHD15 DCAF7 SREK1IP1 GUF1 SIGLEC5 CFAP206 PHF12 CD14 PRKD2 GCC1 CCDC85B THNSL1 SMIM19 TMEM169 NDOR1 GLIPR1 ZNF845 ZNF574 THOC3 LRR1 RAMAC IMPACT CSTF2T HNRNPA0 NCK2 NMD3 RABEPK ZNF18 MTRES1 DLC1 TIPE2 RGCC PCBD2 RAB3IL1 TCEANC TUBGCP3 DIS3L EPS8 DNAJC7 SNX11 GAR1 PYGB MECR METTL26 DCLRE1B TNKS2 ERCC5 PPARG ZFP41 HSD17B10 ZNF41 ZNF888 RNF123 LAMTOR4 ARHGAP35 TUT1 FAM161B FLI1 NGDN CASS4 ZNF320 GSTM3 PEX16 COL18A1 OR3A2 NUDT2 ZSCAN29 RCSD1 TUBGCP4 PFDN6 PANK3 IL6ST RAB5B MLC1 SCYL3 NT5C FAM209A LACC1 IKBKE DHX40 ACP3 RTL8C TAGLN2 PARP11 UBOX5 TXNDC16 DUSP23 CPM PSME3IP1 MEN1 SLC25A40 RAE1 GGTA1 NRBF2 MGRN1 PEX6 PPP1R7 RARS1 PARP10 HINT3 RGS16 PGS1 MORF4L2 FRMD8 SETBP1 CYREN PPDPF MRPL44 STX6 CMC4 BMI1 KRCC1 DDOST C6orf47 ACTR8 LRRC25 MRPL32 PNKD SCFD2 SLC39A13 LARP1 TFCP2 ZNF740 PTBP3 CARD6 EXOG AVPI1 TFEC PCMTD2 SEPSECS RAB33B HHEX RFFL ABRAXAS1 ZCCHC17 ZKSCAN3 ZFYVE27 KLHL9 BRAT1 DGKQ BPNT1 WDR24 HBEGF RNASE3 CBX7 NMRAL1 GIMAP2 TNFAIP1 CUL9 OPRL1 ETV5 BIN1 NPC2 RPP25L RFC3 COQ9 PSEN1 NEDD1 PUM2 ASH2L EXOC7 SLC4A2 DPH6 ZNF174 TRIM27 THAP6 ZGLP1 METTL18 MFAP1 ZBTB9 ORAI3 METTL8 LANCL2 WLS NPM1 TBCD ZMAT2 PLCD1 ZNF776 ARSG KLHL33 HERC4 ZNF362 ICOSLG GOSR2 BCAT1 FANCL TRIM8 ZNF564 HNRNPU ZNF100 KLHL12 ARPP19 YIPF1 ZNF143 PWP1 SZRD1 MMADHC MAU2 ST8SIA4 SLC16A3 EPN2 NFRKB MRC2 PPM1J MED30 BNC2 GADD45G TMED8 CGGBP1 SETD4 ENPP1 GLE1 PGBD3 CARD14 C16orf86 CYB561D1 MPPE1 NBN SOWAHD PLEKHB1 SELPLG SFT2D2 SMN2 NELFA CPNE1 PSME2 GPAA1 SIRT3 SF3B5 CHMP3 KCNJ5 SNX21 POR NANP ADIPOR2 MFSD11 MTERF1 TSR2 PPCDC MNDA NFS1 MINDY1 PAPOLA PCMTD1 OXNAD1 RUBCNL TANC2 CCDC126 MED12 PPFIA1 TRIM52 IFI27 ACOT8 IFT140 TADA1 CRLF3 PELO HERC3 AGO3 ASB1 ACOT13 TDRKH RNF34 FABP3 PYCARD ATRAID HAUS8 SLC35F6 NAIP VSIG4 ABTB1 CLIC2 EIF2S3 FAM120B NEURL2 ST7 LDAF1 NAPEPLD CD300A CDIP1 DISC1 ZNF436 RNF167 SELENOM MAP3K1 SLC4A8 NUP62CL IRF8 FPR3 PWP2 SRP19 BIVM-ERCC5 SLC71A1 TIMM17A UNC5B RBL2 GPX3 CAMSAP2 ILF2 CYSLTR1 FOS IDS ALMS1 ARAP2 PLTP RBM48 HSD17B1 JRK NOL12 RGS18 TTF1 ZNF721 CALML4 CBL PEX11A RMND1 PPID ALKBH3 SERTAD2 TSC1 RNF111 PTPN18 EBP PJA2 KCTD21 NEK3 ITGAE ALDH2 CDPF1 SLC27A5 CHCHD6 ZNF473 SRPRA PLAA SMIM1 DDX18 GPD2 BNIP1 ZNF879 POLA2 OSER1 ZNF148 GHRL IL6R GPBAR1 GIGYF2 SLC11A2 CHURC1-FNTB LAMB2 CCRL2 EPHB6 LILRA1 RECQL5 SIN3A WDR44 SLC20A1 RINL LEPROTL1 GATD3 NRBP2 PPP1R3B FAAP24 GIMAP5 ZNF830 STK16 RBM7 IFT88 GGA1 ZNF300 RNF40 TCTN1 FGD3 EXO5 ERLIN1 MAGOH TMC6 FOXJ2 BACC1 UBAP2 ZNRD2 STK25 CITED2 CLN3 C14orf119 PLEKHJ1 SERINC1 PHPT1 PRPF6 UBE2F VBP1 FBXO32 WDTC1 COX20 HEG1 CLCC1 NBR1 HPSE RPN1 DOP1B SPATS2L CDC42EP2 XPA BCCIP TMEM41B CPNE3 PCIF1 APOL3 PDE5A SDE2 POLN SACM1L SNRPB2 DOCK4 SDF2 EFNB2 OSBPL2 SS18L2 CIRSR RPAP3 MSH6 HLA-DOB ZNF646 ATP2A3 PDE6D HAGH ZNF780A ZNF562 ZNF493 SPIRE1 GFM1 CYBC1 CC2D1A LEAP2 ZNF14 YTHDC2 ZNF217 MCM3 FBXL14 POP7 LIX1L COX15 MAFG OSBPL9 AGPAT3 FOXN2 RTP4 PGBD2 KIAA0930 EIF4E2 DDX6 ST3GAL5 TM2D2 GPR84 HSPB1 BORCS7 ZFP14 MVB12B SETD3 RPN2 ZNF572 NUDT16 MMP19 CTU2 SPATA1 AP3M1 SQLE PIK3CD PRKAG2 GFAP GPR152 GBF1 IFT25 RENBP VCL PLPP6 ZNF132 MPV17 ZNF260 APOL6 CHFR EOGT GALE TMEM131L SOCS5 VDAC2 BBS1 MAPK8IP3 PNMA8A KMT2C CHTOP ZNF19 RAB3D WDCP RAB11FIP5 VEGFB MRPS10 LPP EMID1 ILRUN CCL5 SLC43A3 AGAP3 SERPINF2 MS4A7 CTDSP2 TIRAP LYSET CCL20 ANK1 MRPS18C ROBO4 HOMER3 DGUOK LSM14A OSBPL5 CALCOCO1 FANCM TIPIN SLC40A1 TRAF3IP3 KIAA0586 VPS72 HDAC5 TDRD7 GBE1 TEX30 CD302 ZNF331 GALK1 PFKFB2 CHADL CAMKK2 IRAG1 BCDIN3D PLIN2 NEK6 GOLM2 CORO7 CUL4B PARP16 DNMBP KIAA2013 ZNF596 ANKRD49 OAZ2 PECR ARL6IP6 ZNF692 IP6K1 SLC25A16 GALNT4 RGS3 LIN54 GDE1 DYNC2I1 SMN1 UBE2G2 SLC71A2 TMEM63A ARHGAP45 PTS SIGLEC9 GABPA ZNF155 RFC5 LAP3 CDCP1 IARS2 CACNA2D4 VCPIP1 PTGR3 CSF1 SCAMP1 TMEM59 PIK3CG TNFRSF10B RPS6KA1 GIMAP4 AP1AR ADAM17 ABAT RSL24D1 CLCN3 CCT2 TXNDC12 TIPE3 TMEM43 RAB21 SAR1A RBM12B STOML1 C3orf18 VRK3 TSSC4 TM9SF2 ZIK1 PRUNE1 ZSWIM1 HAUS2 CLPB LNPK WWP2 RNF185 PPIP5K2 GID8 INTS2 MEMO1 RPL4 TSLIG2 CSNK1G1 LIAS BET1 TGIF1 SMG8 ZFP62 ZNF785 HCK ZNF230 TMEM170A AKR1B1 LY75-CD302 KLHL7 CBX1 COA5 NAPB PGGT1B KCNE3 SSR1 PILRA ZNF620 GNG3 BRD3OS DEF6 ZNF443 MAML3 KLHDC8B MON1B VAPB ZNF74 LDLR LY6E CMTM6 CYLD MAGT1 COASY VPS13A FRAT1 ITGAM SMNDC1 FCGBP ACADS UBA6 PSD4 COA1 GLUL IFI44 RRM2B FCGR3A HCN3 SET IFITM10 ZC3H10 OSBPL3 CLASP1 PPP4R1 BANP TRAPPC2 TRIM21 LRRD1 RAP1A POC1B SNX14 TUBGCP5 WASHC5 FDXR ATP5MC1 MMP14 MCOLN1 SLC37A3 TYSND1 PPP2R2A RMC1 STAG2 RTEL1 ZNF467 ZNF501 BORCS6 RP2 C3AR1 C15orf40 RASSF1 USP18 ITGB7 METTL25 HESX1 MRI1 CHCHD5 TMEM18 GFPT1 DUSP22 NEK7 SPMIP4 TRAFD1 CTSK PIGV CD9 KIF27 KBTBD6 PTP4A2 SDHAF2 TUBD1 ZFYVE16 CCDC97 OARD1 CPTP ATOSB ZNF532 MED22 WDR25 STRBP MOB3A RTF2 PRMT2 CD36 GLMP TMEM242 EIF1AX PRKCA ATRIP NR2C2AP CYP20A1 GPBP1L1 CNOT8 ZNF419 PRKAA1 UGCG LTB GEMIN5 VPS50 TRAPPC13 KDM4D STAC3 KCNA5 DNAJA2 GIMAP8 GOSR1 TMEM222 MESD THAP7 C1orf74 PGCKA1 CAMK1D C14orf93 PLEKHA8 CDC7 GAPDHS SIPA1L1 MKRN1 CAND2 UBLCP1 ERLIN2 ZNF20 CORO1A ZFAND2B SOAT1 RGS14 PAFAH1B2 CPOX LRCH4 KLHL28 XYLT2 TMEM14C TRPV4 KAT6A PTRH2 UBE2I ATG13 HAX1 TMEM170B WDR37 IPO13 SERINC5 MTCP1 NUAK2 SPATA21 GFM2 MAPKAP1 TP53I3 ZNF558 ARHGEF40 TRPS1 PTCRA ELAC1 FHIP2B MRPS14 CAPG SNX18 CCT4 PNPO SLC15A3 DYRK1B NFXL1 BDH2 POLR3GL OR1R1 CEP131 ANKRD55 TYK2 PLK2 CRIP1 SLC35E2B ZCCHC9 LINS1 MRPL30 PYGO2 MED21 SFXN3 MAPKBP1 CCDC89 HECTD2 BRD8 CSNK1A1 RPIA ATG12 ARL3 PA2G4 HSD17B14 ZNF671 FAM50B SRP9 PDIK1L ZNF687 THOP1 MITF ENKD1 FEM1C RNASE2 DNAAF2 ANOS1 TCN2 IFNLR1 PARS2 ZBTB6 AGFG2 CCDC142 MRAS PIP5K1B COQ3 GMCL1 ZNF778 INPP5K PSMB10 EXTL3 TRIM23 RNF38 DGCR2 FES BRD3 MAPRE1 YPEL2 CARD8 ERCC2 USP9X DPM1 EDA2R LRPAP1 RNF170 CD53 SNRPG TRMT1L IL6 LSR TERF1 NSFL1C DHFR2 RPS27L SNUPN CLEC5A DPP4 EMB GATD1 BKGD UBTF CASK DENND4C AEN LPL EIF2A PARM1 TRAPPC2B ARHGAP18 LRP3 CTC1 IFI44L UBE2A CLDN7 ZNF669 DGKZ FKBP2 ZDHHC3 MYO1E DYRK4 RAB11FIP1 ZNF224 IL16 UQCC6 ASTE1 LRRC57 DDA1 PIK3IP1 SEC16A OSBPL6 ZFP3 GPNMB DDB2 COMMD8 GNAL TMEM140 CZIB CHRAC1 PI4K2A SH3RF1 SUGP1 STAM RBM23 MCF2L ZNF486 ZNF652 PLCG2 BLTP1 ATP7A HSD17B8 PGM2L1 ZNF268 MAPK1 THUMPD1 HYCC1 NUDT21 ZFYVE1 OXER1 DBNDD2 CTSL ZNF766 CTSD TINF2 PPM1F MTHFD2 MAEA MAP4K2 MPI MMACHC LRRC8C PRR11 CYP51A1 MYO1F RPS6KA5 UBR3 CIB1 ZNF324 FLYWCH1 SERINC3 RPH3AL SH2D3C C21orf91 TMEM9 FUZ LRRC45 CNBP MTHFD2L FAM219B ABCD1 MSLN HNRNPA1 CCR1 MSR1 XRCC3 ZNF549 SLC25A19 SNX8 PABPC4 BPNT2 MTMR3 BPGM IAH1 ELMOD3 STAT3 LIMS1 MDP1 PCMT1 TGFBR2 ZNF780B ATG16L2 LCMT2 BAX VILL GIT2 BCL2L1 PKN1 FUNDC1 HPS5 COPS3 RSPH3 PRDM10 TRIM68 PP2D1 TMPO POC1B-GALNT4 FLOT1 SINHCAF CTF1 SPINT2 SIGLEC1 ZNF540 PTPRA LGALS3BP PEX3 POLE ABT1 ARG2 LILRA2 ACTR10 POLDIP3 SAMD8 SDSL RFWD3 HLA-DQA2 BTN3A1 SMAD5 ZNF525 MED23 TLR5 DNAAF9 BTF3 TENT5A TIMM10B CALCR GRK1 FAN1 ZC3HAV1 HBP1 POLR3C YIPF3 FCMR UEVLD FAM32A TBCC TRANK1 SLC27A3 CYTH4 JKAMP RNF146 NCK1 MED20 TSC2 RNF141 TTC32 GIMAP7 TRIM35 ATXN1L SAMD4A B3GALNT1 USP19 APH1B ASAH1 SARAF C19orf38 UTP11 CLDN3 DDX23 APOC1 CHIC2 ZBTB10 OS9 VSIR IL15RA KRR1 MAP3K15 SLC38A10 HEMK2 KCTD7 ZSCAN25 NIFK CCND1 SENP2 CCNL2 UVRAG TBX19 INSIG2 SMIM24 ELP3 PLAU CA8 F2RL1 TCEANC2 SLC24A1 DHX8 TTC27 SMG5 ZNF160 CHCHD10 NANS IRF2 ETFBKMT HSD17B11 HLA-DPA1 SHPK OAS2 SNX1 CCDC112 MED25 CIRBP VTI1A TMCC3 NFKBIB GIMAP1 CASP7 RITA1 SHKBP1 MFSD1 ARHGAP19 ZDHHC20 CD244 CD93 NAA60 EIF4EBP3 RB1CC1 LY75 ZBED8L TMEM14A SNX16 SUPT20H SURF2 CCT6A ASNS DHRS12 TTC7A PRRG4 ZNF57 PLAG1 GRK5 CBFA2T3 NUDT22 DPP8 GTF2H2C DUSP11 GLA ZNF234 DCPS RSBN1L TMC8 SNRK LMO4 SLC26A6 RCAN1 DCK CLEC4A RPGRIP1 FMNL2 IL10RB ZKSCAN7 FAM220A UPF1 PPM1A D2HGDH

Column: ACEL-21-e13606-s002.xlsx-Table_S16-Unnamed_44
Caption: our bulk microglia and a q‐value threshold of 0.05, we identified 1971 genes (Table **S1–S6**)  Table S1‐S20  Click here for additional data file
Genes (9): C4A C5 C9 C3 C6 C12orf57 C2 C7 SUPT20H
